Source: Rummagene, which extracts columns of genes from supplementary tables. Genes are given as human symbols even where the study used another organism, and not in the table's order.

Genes (47): ACY1, ALG13, ARX, ATP2A2, CASP9, CHRFAM7A, CLIC2, COG6, CTSD, DLX2, EIF2AK3, FLNA, GABRA4, GABRG3, GCDH, GLUD1, GRIK1, GRN, HEXB, IL6ST, KCNAB1, KCNE2, KCNJ2, KCNMB2, KCNS3, LAMB1, MAP2, MOCS1, NDUFV1, NSF, PEX13, PFKM, PKHD1, PRICKLE1, PRKN, PTH, RMND1, SCN3A, SEZ6, SLC1A3, SLC4A3, SMARCA4, STRADA, TBCE, TREX1, TUBA8, WARS1
Column: Table_1.DOC-0-ABAT
Caption: sequencing of 483 genes that are possibly associated with epilepsy to uncover disease-causing variants (**Supplementary Table S1**)  Click here for additional data file

Genes (48): ADAR, AMACR, ASAH1, ATP6AP2, CA1, CASR, CHRNA2, CLN3, COG8, CUL4B, DLX5, ELOVL4, FOLR1, GABRA5, GABRP, GCH1, GM2A, GRIK2, HAX1, HLCS, IMPA2, KCNAB2, KCNF1, KCNJ3, KCNMB3, KCNT1, LBR, MBD5, MOCS2, NF1, NTRK1, PC, PEX14, PHF6, PLCB1, PRICKLE2, PTS, RNASEH2A, SCN3B, SHANK3, SLC20A2, SLC52A2, SNIP1, STXBP1, TBX1, TRMT44, TUBB2B, WDR45
Column: Table_1.DOC-0-ABCC2
Caption: sequencing of 483 genes that are possibly associated with epilepsy to uncover disease-causing variants (**Supplementary Table S1**)  Click here for additional data file

Genes (48): AMT, ASIC1, ATP6V0A2, CACNA1A, CBS, CHRNA4, CLN5, COL4A1, COQ8A, CYP4F11, DNM1, ELP4, FOS, GABRA6, GABRQ, GCM2, GOSR2, GRIN1, HCCS, HNRNPU, INA, KCNAB3, KCNG1, KCNJ5, KCNMB4, KCNV1, LGI1, MBTPS2, MOG, NGLY1, NTRK2, PCDH19, PEX16, PHGDH, PNKD, PRIMA1, QDPR, RNF213, SCN4A, SLC12A1, SLC25A12, SLC6A11, SOBP, SUOX, TCF4, TRPM6, TUBGCP6, ZEB2
Column: Table_1.DOC-0-ABCC8
Caption: sequencing of 483 genes that are possibly associated with epilepsy to uncover disease-causing variants (**Supplementary Table S1**)  Click here for additional data file

Genes (47): ADK, ANK3, ASPA, ATP7A, CACNA1E, CCDC88C, CHRNA5, CLN6, COQ2, D2HGDH, DPM1, EMX2, FOXG1, GABRB1, GABRR1, GCSH, GPHN, GRIN2A, HCFC1, HOXA1, IQSEC2, KCNB1, KCNG4, KCNJ6, KCNN2, KCNV2, LGI2, ME2, MSN, NHLRC1, OPA1, PDCD10, PEX19, PHOX2A, PNKP, PRNP, RAB39B, ROGDI, SCN5A, SLC12A5, SLC25A13, SLC6A13, SPAST, SV2A, TICAM1, TSC1, U2AF1
Column: Table_1.DOC-0-ACADM
Caption: sequencing of 483 genes that are possibly associated with epilepsy to uncover disease-causing variants (**Supplementary Table S1**)  Click here for additional data file

Genes (47): ADGRG1, ADSL, ANKRD11, ASPM, AUH, CACNA1G, CCL3, CHRNA7, CLN8, COQ9, DCX, DPYS, EN2, FUCA1, GABRB2, GABRR2, GJA1, GRIN2B, HCN1, HPD, JRK, KCNC1, KCNH2, KCNJ9, KCNQ1, KCTD7, LGI4, MECP2, MTHFR, NIPA2, OPHN1, PDHA1, PEX2, PIGA, PNPO, PRODH, RANBP2, RPS6KA3, SCN7A, SLC12A6, SLC25A22, SLC6A19, SPR, SYN1, TK2, TSC2, UBC
Column: Table_1.DOC-0-ACO2
Caption: sequencing of 483 genes that are possibly associated with epilepsy to uncover disease-causing variants (**Supplementary Table S1**)  Click here for additional data file

Genes (47): ADGRV1, AFG3L2, AP4E1, ASS1, BCKDK, CACNA1H, CCL4, CHRNB2, CNP, CPA6, DDC, DYRK1A, EPM2A, GABBR1, GABRB3, GABRR3, GJD2, GRIN2C, HCN2, HSD17B10, JUN, KCNC2, KCNH3, KCNK1, KCNQ2, KDM5C, LIAS, MED17, MTMR9, NPRL2, OPRM1, PDHX, PEX26, PIGL, POLG, PRRT2, RBFOX1, SCARB2, SCN8A, SLC16A1, SLC2A1, SLC6A8, SPTAN1, SYNGAP1, TLR3, TSEN2, UBE2A
Column: Table_1.DOC-0-ACOX1
Caption: sequencing of 483 genes that are possibly associated with epilepsy to uncover disease-causing variants (**Supplementary Table S1**)  Click here for additional data file

Genes (47): AGTR2, ARG1, ATIC, BDNF, CACNA2D2, CCM2, CLCN2, CNR1, CPS1, DEPDC5, EFHC1, EPM2AIP1, GABBR2, GABRD, GAD1, GLB1, GRIA1, GRIN2D, HCN4, HTR1A, KARS1, KCNC4, KCNH8, KCNK3, KCNQ3, KLK1, LIFR, MEF2C, MTR, NPRL3, OTX2, PDYN, PEX3, PIGN, POLG2, PSAP, RBPJ, SCN1A, SCN9A, SLC17A5, SLC35A2, SLC9A3, SRGAP2, SYP, TMEM67, TSEN34, UBE3A
Column: Table_1.DOC-0-ACP1
Caption: sequencing of 483 genes that are possibly associated with epilepsy to uncover disease-causing variants (**Supplementary Table S1**)  Click here for additional data file

Genes (47): ALDH4A1, ARHGEF15, ATN1, BRAT1, CACNG2, CDK5, CLCN4, CNTF, CPT2, DGKD, EFHC2, FADD, GABRA1, GABRE, GAMT, GLDC, GRIA2, GRIN3A, HDAC4, IDH2, KCNA1, KCND1, KCNJ1, KCNK7, KCNQ4, KRIT1, LMBRD1, MFSD8, NAGA, NPY, PAFAH1B1, PEX1, PEX5, PIGO, PPP1R3C, PSAT1, RELN, SCN1B, SDHA, SLC19A3, SLC35A3, SLC9A6, SRPX2, SYT11, TNF, TSEN54, VAMP2
Column: Table_1.DOC-0-ACSF3
Caption: sequencing of 483 genes that are possibly associated with epilepsy to uncover disease-causing variants (**Supplementary Table S1**)  Click here for additional data file

Genes (47): ALDH5A1, ARHGEF9, ATP1A2, BRD2, CALHM1, CDKL5, CLCNKB, CNTN2, CSTB, DHFR, EGF, FARS2, GABRA2, GABRG1, GATM, GLRA1, GRIA3, GRIN3B, HEPACAM, IDS, KCNA2, KCND2, KCNJ10, KCNK9, KCNQ5, L1CAM, MANBA, MIB1, NDE1, NRXN1, PAH, PEX10, PEX6, PIGV, PPT1, PSEN1, RHAG, SCN2A, SEPSECS, SLC1A1, SLC35C1, SLC9A9, ST3GAL3, SZT2, TPP1, TSPO, VLDLR
Column: Table_1.DOC-0-ACTA2
Caption: sequencing of 483 genes that are possibly associated with epilepsy to uncover disease-causing variants (**Supplementary Table S1**)  Click here for additional data file

Genes (46): ALDH7A1, ARSA, ATP1A3, BTD, CASK, CHD2, CLEC18A, CNTNAP2, CTDP1, DIAPH3, EHMT1, FKTN, GABRA3, GABRG2, GBA1, GLRB, GRIA4, GRM1, HEXA, IER3IP1, KCNA6, KCNE5, KCNJ11, KCNMA1, KCNS2, LAMA2, MAOB, MMADHC, NDP, NSDHL, PALLD, PEX12, PFKL, PIR, PRF1, PTEN, RHOA, SCN2B, SERPINI1, SLC1A2, SLC46A1, SMARCA2, ST3GAL5, TBC1D24, TUBA1A, VPS13A
Column: Table_1.DOC-0-ACTB
Caption: sequencing of 483 genes that are possibly associated with epilepsy to uncover disease-causing variants (**Supplementary Table S1**)  Click here for additional data file

Paper: PMC7432260
